Paper: PMC5560737
Gene lists read by software from the paper's tables and supplementary files (Rummagene). Names were converted to human gene symbols, whatever the organism studied; row order is not kept.

Column: pone.0183572.s003.docx-0-Gene_symbol
Caption: M1- and M2-specific clusters are listed with their particular fold changes in S1 and **S2**  List of the genes included in the M2-associated cluster of the hierarchical clustering analysis (refer to Fig 3).(DOCX)  Click here for additional data file
Genes (93): DNM1, SESN3, NPM3, TCTN2, SETD7, RHNO1, XPNPEP1, ANPEP, SLC1A5, ECT2, MYBPC2, APEH, ORC6, CENPP, KIF11, MYL4, POLR1E, SHCBP1, PCK2, NUSAP1, GDA, MAN1A1, MCUR1, CBX5, CMSS1, CCL24, HMGB3, E2F2, LYVE1, NDC80, JAM3, C3, NPNT, CRYL1, WDR11, FBP1, TM6SF1, BPHL, MED28, SCN2B, RPP30, ADCY4, CLEC4G, CROT, ACTN1, LRPPRC, MND1, CCNE2, PARS2, TFB1M, AURKB, TRAP1, SLC26A2, SLC39A6, DLGAP5, SPC25, NAA20, GOLIM4, FLT1, CDK2AP1, MORN2, MAN1C1, KCNAB2, TIMCC, NNT, RTN4IP1, RYR1, TRAM2, GPATCH4, GPSM2, UBE3D, NUF2, PTCD3, NCAPH, KIF23, CCDC80, PTTG1, AURKA, SCHIP1, GTPBP8, CALD1, BCAR3, CKAP2, RRP8, CDCA7L, IL13RA2, PINX1, MTHFD1L, MYO1E, MRPS10, CCNB2, CENPH, CDK1

Column: pone.0183572.s005.xlsx-Tabelle1-Unnamed_1
Caption: of the intersections, which are not namely mentioned in Fig 5A are listed in **S4 Table**  List for the intersections of differentially expressed genes in the comparison of literature-based human and murine markers with canine M1- and M2-associated genes as retrieved by the present study (refer to Fig 4).Excel table.(XLSX)  Click here for additional data file
Genes (8): CD80, INHBA, IL15RA, BIRC3, NAMPT, SLC2A6, IL23A, CCR7

Column: pone.0183572.s005.xlsx-Tabelle1-Unnamed_2
Genes (366): PLAUR, IMPDH1, PKIG, C1S, PAG1, CCL20, TMEM176B, GPR84, ARFIP1, SERPINB6, EIF5A2, HCAR3, VPS37A, XKR8, CD83, QPCT, ST7, APLP1, RND1, MCTP1, STBD1, TMEM176A, GALNT3, UBTD2, PARD3B, IRAK3, CCDC50, SGK1, DENND5A, IKZF4, ARB2A, ARRDC5, SOAT2, FAIM, MAFF, MAP3K5, SUCO, BHLHE41, STX11, TMX4, IL1RAP, GRN, SLC39A14, SDC4, FFAR2, PIK3CD, RAB11FIP4, LPIN2, SNX10, VPS41, IL27, CYRIA, SOD2, DNASE2, TMEM229A, TMEM150C, SLC22A15, AFMID, REPS2, PANX1, ADORA2A, TBC1D23, NINJ1, TOR1AIP2, MVP, EXOC6B, SGF29, ZNF462, TNFAIP3, SERPING1, NFKB2, FAM110A, NEK6, SLC41A3, SH3BP2, EPHX2, RHOU, ARHGEF12, LRRK2, PLA2G4A, ABI1, DPYSL2, STK10, PTGS2, PGS1, SCG3, ACCS, ERI1, SELENOM, ZNF608, L3MBTL3, CPEB4, GLT1D1, CALHM6, TEX12, PDE7B, CMTM4, ACVR2A, IL10RB, GOLGA2, GLUL, AOAH, PRDM1, AP2A1, ID3, SLC31A1, CLEC5A, ZDHHC14, HOOK1, TNFRSF13B, ABRAXAS2, VWA5A, NCF1, CDC42EP4, CXCL14, PDE4B, AK4, STX3, SPIN2B, TNIP1, CHI3L1, BCAT1, TMEM132A, SIK3, SLC43A2, GSAP, GSTA3, MTHFS, ZC3H12C, SERPINA1, FPR2, RALGDS, PPP1R3B, AHR, ODAD4, PDPN, MYO1C, WNK2, PLEKHA8, CSNK1G3, NFKBIB, SIPA1L2, MCPH1, MS4A7, DIPK1A, HS6ST1, MAPK14, SCARF1, ST18, YTHDF3, MCOLN2, RAB8B, MFGE8, RILPL2, NCK1, MGST1, MTPN, SLC36A4, EOGT, NIN, NRP2, SGSM3, ECSCR, SLC11A2, CRKL, BCO2, ASPH, TTC39C, FSCN1, SH3PXD2B, CDYL, PTGES, BMP1, IL6, HAS2, PHACTR4, MIER3, DMXL2, ADPRH, HSP90AB1, IFI6, DUSP10, SLC6A8, NLRP3, IDO2, ELL2, HOOK2, NFKBIZ, ERO1B, PLPP2, PDZD8, ST3GAL5, CREB5, SRXN1, TMEM41B, PPP1R26, WDPCP, RAB4A, ABCD3, RNF19B, LAP3, DCUN1D3, CXCR3, RAD21L1, RAB12, PEA15, DESI1, FBXW2, NUS1, ITM2C, MGLL, ZCWPW1, LPGAT1, VEGFA, GCLM, ZBTB10, CDV3, NPC1, PRKCSH, TBC1D1, CNN3, SLAMF7, CLEC4D, KMO, KBTBD7, ZFAND4, CCDC17, TMEM51, ZDHHC18, STX2, SLAMF8, KIAA0513, BAG3, NPEPPS, RHEBL1, APBB2, TTC39B, APP, PLAU, TMBIM1, SULT1A1, ADAP1, STARD3NL, MYH11, ADGRE1, NUBPL, FHL2, KIF1B, OSBPL6, MGAM, REEP3, SHROOM1, BACH1, CD38, CLEC4E, XDH, AHCYL2, IGSF10, AHI1, YPEL5, IL1B, REL, PI3, EEF2KMT, TNF, DAGLB, BATF2, TRAF3IP2, TSPAN9, DGAT2, IL17F, IL22RA2, ZHX1, KLHL21, STEAP4, P2RX2, GSK3B, NUPR1, PLK2, APLP2, MYBPH, KDM4D, SERPINB9, ATP1A4, ARHGAP31, MAP4K4, ADA2, DOK3, LARGE1, SOX5, TCF25, RHOH, CLU, ZNRF1, MBD4, PTPN1, CD300LF, ACSL1, CBLB, CXCL8, PRR5L, SLAMF1, HECW2, CD72, STIM1, KCNJ2, F11, ENPP5, KYNU, RAB20, GSR, EBI3, ENPP2, EVI5, TBC1D9, SCCPDH, SEMA4A, RASSF4, GSDME, LIMK2, CP, MCTP2, GBP6, MACO1, SND1, NFKBIA, CCDC22, ARHGAP24, ADRB2, ZFAND2A, PALM2AKAP2, TMEM150B, SNX27, MALSU1, MRAS, CRYAB, SCARB2, NXN, LIMS1, F11R, SYS1, NCF4, FMNL3, CD82, PLAGL2, SFT2D2, LXN, TNIP3, MED18, PPP2R5A, FAM111B, LATS2, B4GALT3, SEMA4B, S100A2, ETS2, PLXNA1, FAM3B, HIPK1, NSUN7, MOB3B, IL1A, CCL22, VASH1, MAP2K2, ARPC1A

Column: pone.0183572.s005.xlsx-Tabelle1-Unnamed_4
Genes (642): GALM, MCM10, NASP, MAP4K1, DCK, ABHD17C, PRKAR2A, UST, DTD2, RRM1, PAFAH1B3, TGFB2, ADSL, IARS1, TYMS, PLK4, NDUFAF2, WDR46, NEIL3, TTK, E2F8, NUP43, MYL4, SCG5, COA8, ESCO2, TIMM50, EBPL, PPBP, HYAL1, ALCAM, SLC9B1, QTRT1, EMG1, KNL1, CHSY3, IPO4, CLYBL, CAMTA1, BMP2K, TIMCC, SLC35G1, CA5B, NPM3, MRTO4, GFPT1, CCT5, BAALC, NFIA, GALR1, POLR1E, CDK2AP1, NNT, REXO2, LSM11, DHFR, KIF22, S100P, CENPE, NPNT, NUTF2, PPID, MORN2, SLC5A6, PLXNA2, TIAM1, BLTP3B, KIF11, OAT, BPNT1, BUB1B, CCR1, CYB5R3, KIF19, MRC1, DAP, SAE1, S100A10, EXO1, ZYX, TTLL1, NUF2, PMCH, CEP41, PPIE, AKR1A1, CCDC30, TPM2, FASTKD2, HPS3, NDC80, PINX1, UBE3D, ZMYM1, TBC1D2, GPSM2, MECR, XRCC4, MVD, DBT, PLCB1, DSN1, CENPL, GPC4, POLR1B, GDA, IDS, MDH2, PLA2G5, CCNE1, AURKA, ARRDC4, PAK1, TMEM67, ORC6, FKBP7, RHNO1, PARP2, FBXO5, RPP30, NAA38, KNTC1, PKIB, DBN1, ARHGAP11A, SCD5, ANPEP, NUSAP1, KIF20A, ST3GAL4, SACK1D, ADAM15, KLF4, IFT57, SLC25A13, MIS18A, PREP, MYBL2, SSRP1, KDELR3, INTS4, CCDC62, ABCA8, ODF2L, KCNAB2, DEPDC1B, CENPP, TRMT61A, LYVE1, PMPCA, NSDHL, TBC1D12, RAB40B, SESN3, MFAP3L, HK1, PIGW, NDP, STAB1, PICALM, TPMT, MRRF, TRAM2, BRD8, PREPL, TSC22D1, XPNPEP1, IFT70A, MCUR1, MAOB, FASN, SIGLEC5, PTGFRN, AKAP3, FANCD2, AP1B1, CCNB2, TUFM, FES, MZT2B, EFCAB11, FLT1, MTHFD1, KIF15, GCNT1, PCP4L1, IMMP2L, DIAPH3, PSMD1, ALDH18A1, POLR1C, TTC27, SLC25A39, PARS2, ACACA, ULK4, GASK1B, ALDH5A1, ANTXR1, BCAR3, CST9, COQ7, PDGFC, PRIM2, TXNDC5, CCNF, SCARB1, CARS2, CDC20, IFT43, EEF1E1, WDR74, TIE1, STEAP2, SKA3, MACROD1, BRCA2, ARHGAP6, TOMM40, RALGPS2, APOM, RSL1D1, CMSS1, PCK2, FERMT2, ABAT, NACC2, ARHGEF40, HSPBP1, RAD51AP1, PAQR3, HMGCS1, RPF2, DHRS4, CKAP2, PHYHD1, BIVM, CROT, SERPINB5, NOP2, MRPL12, KIF23, TREM2, MRPL37, NDC1, LAS1L, CNTLN, POGLUT2, RRM2, PSPH, MCAT, MND1, ALG14, CDC45, ILF3, DDX27, TRAP1, CDC6, RPP14, CHEK2, MRPL51, CDCA3, IMPDH2, ATIC, BYSL, RRP8, TAF1B, SLC20A1, BLOC1S5, TPX2, IMP4, PHPT1, TCHP, ZNRD2, SLC1A5, SLC39A6, SCN2B, MYOF, SNX18, RYR1, PSMG4, ASGR2, SCIN, AP2A2, MTFR2, ENTPD5, ACAD9, FBP1, KNOP1, POP4, NME1, AKAP1, IL13RA2, TMED4, CALD1, RASGRP3, MATK, PANK1, ENKD1, ASPM, CPT2, ECE2, MAK16, RANGRF, KIFC1, ECHS1, WDR12, ADGRF1, CA4, TMEM218, ANKRD10, NUDT19, CRYL1, TTC8, L3MBTL2, MRPS10, C1QBP, SORT1, PYCR1, PRADC1, IFRD2, ARHGEF39, SEC24D, RFC4, POLD2, EPHX1, HACD2, AAAS, COQ10A, KCNQ1, PCCB, ENOPH1, TBC1D19, KAT2A, GSTM1, TSEN2, IRF4, ALAD, CBR3, SLC27A6, HECTD2, USP45, ITGAV, ZWILCH, HGSNAT, SPATA24, GCDH, CDT1, ERCC6L, CDCA7L, TMTC4, CDK1, SPDL1, CSNK1G1, PFDN6, ANKRD6, BOLA3, PMP22, TUBA1C, WDFY3, CENPT, TCTN2, BIRC5, ZNF77, DENND4C, HDHD2, DNAAF4, BPHL, MYO1E, CKS1B, ASRGL1, EDNRB, BST1, EFCAB10, ACTN1, NIT2, TRMT61B, LRRC46, HEATR3, TBCE, CD84, GPD2, CCDC146, CCDC106, SPC24, PPP1R14B, OSGEP, MAT2A, SLC25A35, ELAC2, FANCM, BOP1, PRMT5, FGD4, FBP2, CRPPA, FXN, APEX1, MPZL1, MYBPC2, SPC25, SLC25A43, PHYKPL, JAM3, YBX3, MRPL28, MIPEP, GOLM1, RACGAP1, GTPBP8, ADCY4, TDP1, TOP2A, RIBC1, ALDH7A1, CD200R1, FAM185A, CDKN3, SHTN1, CCL14, ARSK, CTH, ACSS3, IARS2, MRPS15, TMEM17, PSAT1, FAM111A, CD244, TFB1M, GPX7, SMC1A, UXT, TM7SF2, CENPU, CLPB, SCHIP1, GPR34, RSAD1, PPT1, GEMIN5, L3HYPDH, SLC43A3, CCDC80, CFDP1, CHN2, SETD7, SLC37A2, RBM28, PDXP, WDR11, IPO5, TM6SF1, GOLIM4, C3, DNM1, HMGB3, LRP4, MYO7A, AUNIP, DST, GINS4, YWHAG, AVEN, SLC3A1, TIPE3, TIFAB, B3GALNT2, SMC2, CEP55, TMEM109, MECOM, BUB1, FTSJ3, LRPPRC, METAP1D, FARSB, APEH, LNPK, SLC15A1, YARS1, ECT2, ACOX1, CIT, ATP11A, HYAL3, RANBP1, LYRM7, MAN1C1, MYCBP, UBE2T, FLRT2, GET1, AP1S2, ARHGAP10, E2F2, FTH1, CDC42BPG, FXYD1, SCRN3, ITGA7, PTTG1, FABP3, GUK1, B9D2, MXRA7, TMX3, CWF19L1, CLEC4G, UTP4, MCM7, DLGAP5, TUBB2A, MRPL17, TMEM209, PARP3, TCF19, YIF1B, CDCA2, PIK3CG, SOX12, AFG2B, KIF18A, P3H4, ABHD12, FARSA, TTLL11, TIMM8A, RAD51, KYAT1, CENPF, DUSP23, ATP6V0D2, MTHFD1L, BCAT2, MAOA, DCTPP1, SNX9, MAN2A1, PTRH1, FOXM1, GGCX, PARPBP, RRP12, SPAG5, NCAPG, TSPAN7, STYXL1, PTPN21, ZNF593, DZANK1, LPL, LDHB, BBS5, PIEZO1, CENPK, AURKB, FAM135A, CIP2A, NCAPH, HMGCR, PROS1, DYNLRB2, CBX5, TMLHE, SPA17, CISD3, HJURP, FLVCR2, MMACHC, FLNA, S100A4, PLA2R1, BANK1, MCM5, RPA2, NAA20, EXOSC5, ISOC2, WDR77, CENPN, OMG, TRIP13, SHCBP1, PLPP5, PEMT, SACS, MS4A2, NLN, TMEM177, ATP2C2, ABHD1, DENND6A, LRRC8B, SCFD2, LPXN, MELK, METTL16, GINS1, SLC23A2, SRD5A1, CPVL, ANTKMT, ACSF2, CCNB1, PPM1J, SH3KBP1, MRPL4, PITRM1, MRPL55, TUBB, CCNE2, BATF3, KNSTRN, NIBAN1, SGSH, NUP93, SPR, SCD, CCNA2, PNPO, CEP164, RCC1, GEMIN4, CYB5A, CENPH, PLXND1, G6PC3, NAV1, BCHE, BCS1L, RTN4IP1, SLC26A2, PRC1, NVL, NSD2, SUV39H2, TSPAN4, NOC4L, NARF, METTL5, ABCE1

Column: pone.0183572.s005.xlsx-Tabelle1-Unnamed_5
Genes (11): FGL2, FN1, FCER1A, CA2, ADK, SLC4A7, CD163, CCL24, CCL13, EGR2, LIPA

Column: pone.0183572.s005.xlsx-Tabelle1-Unnamed_6
Genes (43): ITGAM, GAS7, CLEC4F, HS3ST1, HEXB, CD302, CCL17, LTA4H, CERK, ITGB2, CCL1, ALOX15, SLC38A6, CLEC7A, CSF1R, MS4A6A, TGFB1, P2RY13, CD14, HRH1, F13A1, CD209, IL10, FCER1G, CTSC, IL1RN, MSR1, ARG1, SELENOP, IL21R, LRP1, SLCO2B1, IGF1, CD36, IL16, CD28, MS4A4A, TGFBI, TLR5, HNMT, HS3ST2, CXCR4, CD4

Column: pone.0183572.s007.docx-0-Gene_symbol_canine
Caption: based on their potential to serve as biomarker for M1- or M2-macrophages were performed (**S6 Table**)  Selected biomarkers predicted to discriminate between canine M1- and M2- macrophages as retrieved and ranked by Prophet.(DOCX)  Click here for additional data file
Genes (15): DPH6, EXTL2, INTS4, WDR12, TMEM67, EEF1E1, LPGAT1, ZDHHC14, MS4A2, ST3GAL5, S100P, MORN2, DST, KIF1B, LXN

Column: pone.0183572.s002.docx-0-Gene_symbol
Caption: with these M1- and M2-specific clusters are listed with their particular fold changes in **S1**  List of the genes included in the M1-associated cluster of the hierarchical clustering analysis (refer to Fig 3).(DOCX)  Click here for additional data file
Genes (68): MGAM, MGLL, WNK2, GALNT3, TSPAN9, GLT1D1, IFI6, IL17F, DENND5A, OSBPL6, ACSL1, DUSP10, SLC22A15, TRAF3IP2, IRAK3, SDC4, FSCN1, MCTP2, NXN, PHC3, STEAP4, MCTP1, TNFSF13B, RBPMS, LYRM1, TNF, PI3, DCUN1D1, PRKX, HOOK1, TMEM176A, HAS2, IDO2, MOB3B, SIK3, AHCYL2, SPIN2B, MIER3, CFAP97, CCL20, EPHX2, BIRC3, ERAP2, XDH, RABGAP1L, C1S, ALKBH1, NCF1, BMP1, HCAR3, CXCR3, FFAR2, MPHOSPH6, NUPR1, EHD1, N4BP1, SERPING1, INHBA, RASSF4, PRR5L, QPCT, NAB1, COCH, KBTBD7, VWA5A, SLC39A14, DMXL2, FAM149A

Column: pone.0183572.s006.xlsx-M1_probesets-Gene_Symbol
Caption: be specific for canine M1-polarization (404 unique genes in total corresponding to 565 probesets, **S5 Table**)  Lists of differentially expressed M1- and M2-macrophage associated probesets with fold change.Sheet 1 depicts all genes, which were upregulated in M1- vs. M0-macrophages and simultaneously downregulated in M2- vs M1-macrophages (i.e. canine M1-macrophage genes). Sheet 2 shows all genes, which were upregulated in M2- vs. M0-macrophages and simultaneously upregulated in M2- vs M1-macrophages (i.e. canine M2-macrophage genes).(XLSX)  Click here for additional data file
Genes (370): TCF25, MGLL, SUCO, CREB5, BHLHE41, BATF2, DNASE2, TMEM51, NPEPPS, CDYL, ST3GAL5, BCAT1, CD80, TMEM229A, MAPK14, CCR7, RND1, SND1, TMEM132A, ABI1, LRRK2, PRKCSH, GSR, NUBPL, ZNF608, ADGRE1, MCTP1, CLEC4E, FAM110A, ACVR2A, DOK3, AP2A1, PAG1, LXN, CCL20, HECW2, REL, IL27, SYS1, SULT1A1, APLP2, ZHX1, VASH1, MIER3, HIPK1, CP, KLHL21, IL15RA, NINJ1, REPS2, STX11, ARHGAP24, SCCPDH, ERI1, GRN, MCTP2, ECSCR, PPP1R26, NPC1, PGS1, IL1A, ADA2, GOLGA2, MAFF, CBLB, AFMID, GALNT3, STEAP4, APP, NCF4, PKIG, PRR5L, STBD1, ZDHHC14, EVI5, ST7, ZDHHC18, ABRAXAS2, RHOH, NCF1, SLC31A1, MVP, ARHGEF12, XKR8, NFKBIZ, SLC43A2, MFGE8, HCAR3, YPEL5, NSUN7, APLP1, ADPRH, RALGDS, CRKL, AHCYL2, IL17F, GCLM, IL6, AHI1, SIPA1L2, SLC22A15, GLT1D1, FFAR2, SGSM3, ZFAND2A, SGF29, SEMA4B, LARGE1, TMEM150B, SOD2, SH3BP2, CCDC22, MYO1C, NFKB2, MAP2K2, NUS1, GSAP, STARD3NL, KIF1B, TRAF3IP2, SERPING1, MS4A7, RHEBL1, TMBIM1, PLA2G4A, TTC39B, LIMS1, PLAUR, ADRB2, ETS2, ITM2C, ASPH, IL22RA2, EBI3, PRDM1, CDV3, PTGS2, TNFAIP3, OSBPL6, WDPCP, STIM1, SLC11A2, B4GALT3, CSNK1G3, LPIN2, TNFRSF13B, EIF5A2, SGK1, P2RY14, KIAA0513, BACH1, HOOK2, TMEM41B, DGAT2, RHOU, MALSU1, ZCWPW1, MAP3K5, SCARF1, PHACTR4, PLAU, CRYAB, IKZF4, PPP1R3B, ARRDC5, SFT2D2, PARD3B, SLAMF1, REEP3, CPEB4, ARB2A, SRXN1, ENPP5, BIRC3, CXCL8, CHI3L1, SCG3, IFI6, ID3, TOR1AIP2, ZFAND4, NIN, HS6ST1, ELL2, CLEC5A, ZC3H12C, LIMK2, L3MBTL3, FAM3B, AK4, TNIP1, SDC4, SERPINB6, VPS41, ST18, LATS2, KMO, PDE7B, SH3PXD2B, CD83, TSPAN9, SLC41A3, SELENOM, BMP1, SOAT2, MTPN, CNN3, IL1B, RAB20, TMEM150C, SLAMF7, RASSF4, ATP1A4, ACSL1, PPP2R5A, MAP4K4, AOAH, GPR84, CD72, DCUN1D3, CMTM4, TNIP3, ACCS, TTC39C, ZBTB10, NFKBIA, CYRIA, TEX12, PTGES, RILPL2, TNF, APBB2, SHROOM1, IMPDH1, GLUL, CLEC4D, ODAD4, SERPINA1, EXOC6B, HOOK1, SERPINB9, F11R, WNK2, S100A2, CXCL14, GBP6, BCO2, UBTD2, PIK3CB, NFKBIB, FHL2, IDO2, STX3, FMNL3, DENND5A, DUSP10, QPCT, PTPN1, INHBA, ARFIP1, MOB3B, PIK3CD, TMEM176A, PDE4B, PLEKHA8, DIPK1A, PLAGL2, HAS2, SLC36A4, CCDC50, MGST1, VPS37A, GSTA3, LAP3, TGFBR2, PDZD8, CDC42EP4, FAM111B, CD300LF, RAD21L1, EEF2KMT, BAG3, TMX4, PLXNA1, SOX5, SNX10, SEMA4A, DMXL2, ADORA2A, SLAMF8, SLC39A14, EOGT, NXN, NRP2, GSK3B, TMEM176B, NUPR1, ABCD3, EPHX2, ZNRF1, CD82, PEA15, F11, C1S, STK10, MCPH1, CALHM6, MYH11, GSDME, FPR2, SPIN2B, RAB8B, LPGAT1, CCDC17, TBC1D1, XDH, ADAP1, RAB11FIP4, MBD4, STX2, IL1RAP, AHR, NAMPT, DAGLB, CLU, VWA5A, RAB4A, DESI1, RAB12, TBC1D9, IGSF10, FSCN1, TBC1D23, SIK3, PALM2AKAP2, ENPP2, P2RX2, MGAM, KYNU, MTHFS, TPST2, KCNJ2, MYBPH, CD38, ZNF462, PDPN, NLRP3, CCL22, PLK2, MED18, FAIM, VEGFA, SLC2A6, KBTBD7, PANX1, MACO1, MRAS, IRAK3, CXCR3, PI3, SLC6A8, RNF19B, YTHDF3, DPYSL2, PLPP2, ARHGAP31, IL23A, NEK6, NCK1, SCARB2

Column: pone.0183572.s006.xlsx-M2_probesets-Gene_Symbol
Genes (638): GFPT1, EPHX1, TRAP1, AKAP1, PIEZO1, FTH1, REXO2, IL13RA2, RTN4IP1, APEX1, P3H4, WDR77, ATP11A, PPBP, METAP1D, ALDH18A1, TRMT61B, SPC24, CLPB, SMC1A, GALR1, ERCC6L, SETD7, PAK1, MYL4, PHYHD1, PLXND1, TAF1B, AFG2B, ADCY4, ASPM, CDCA7L, TIFAB, PPM1J, PLA2R1, CYB5R3, ATIC, CKAP2, HMGCR, RASGRP3, CDK2AP1, AKR1A1, TMEM109, CDC6, GCNT1, GPR34, ACAD9, HACD2, PSMG4, CHSY3, SESN3, CAMTA1, ECT2, IFT43, ARHGAP6, BATF3, FAM111A, FARSA, SMC2, UBE3D, DENND6A, ZMYM1, ZYX, MRPL51, UBE2T, HMGCS1, MZT2B, ST3GAL4, NUTF2, LYVE1, BST1, MIS18A, SLC9B1, TSC22D1, GCDH, NPNT, GOLIM4, PLCB1, CCNF, TPX2, KIF11, CDCA2, PRADC1, ENOPH1, TM7SF2, CKS1B, BAALC, CWF19L1, FLT1, GOLM1, TBC1D19, INTS4, TCF19, CMSS1, GPSM2, MCM7, SLC37A2, CPT2, STYXL1, BIRC5, CEP164, GGCX, TPM2, COQ10A, PKIB, DCK, BCS1L, SLC43A3, PITRM1, WDR74, FAM185A, CENPN, PHPT1, RPP14, MRTO4, AURKA, PTPN21, TYMS, KLF4, AUNIP, L3HYPDH, HDHD2, NSD2, MATK, MYCBP, POLR1E, BPNT1, TM6SF1, CA2, KDELR3, IARS1, CBR3, MYO1E, DSN1, DZANK1, STAB1, AAAS, NDP, KYAT1, C1QBP, EXOSC5, WDR11, ANKRD6, NUF2, GTPBP8, PREP, PMPCA, MAK16, GASK1B, ARHGEF40, PEMT, NAV1, STEAP2, ZWILCH, TUFM, COA8, MRRF, PROS1, LDHB, PPP1R14B, PIGW, TRMT61A, PCK2, UTP4, ABHD12, YARS1, CENPL, EEF1E1, SLC25A39, SLC20A1, ACTN1, ITGAV, MND1, MRPL37, MAN2A1, CDC45, SIGLEC5, RRM2, MRPL28, DCTPP1, NUSAP1, PARPBP, LRP4, S100A4, KIF23, FOXM1, SKA3, NOP2, KNOP1, CDC20, PYCR1, GALM, FLVCR2, SLC3A1, PARP3, ELAC2, SLC4A7, NACC2, TRAM2, SPA17, GPD2, SCD, RANGRF, CCT5, MPZL1, LAS1L, LYRM7, BANK1, RAD51AP1, SLC25A43, RPA2, PLK4, CBX5, PFDN6, MAOA, BCAT2, PDXP, HJURP, PCCB, ECHS1, TBC1D2, EMG1, KIF18A, CFDP1, PSMD1, TSPAN4, DYNLRB2, RCC1, CA4, GDA, CPVL, HECTD2, METTL5, NDC1, AP1S2, MAN1C1, ALDH5A1, CIP2A, SORT1, CDKN3, UXT, RAD51, SERPINB5, RPP30, MACROD1, DNM1, SCIN, CCL14, ABHD17C, ADK, EXO1, MRPL55, FN1, FLNA, PREPL, IPO4, NAA38, ZNRD2, KCNQ1, SHCBP1, PPT1, TMTC4, TMEM209, KIF22, IARS2, FCER1A, JAM3, KNL1, CCNE1, FARSB, HPS3, RANBP1, FGD4, RPF2, PMCH, MAOB, NDC80, MCAT, MTFR2, HGSNAT, BMP2K, CA5B, POGLUT2, SH3KBP1, TUBB, NCAPH, PTRH1, HK1, NAA20, KIF15, HMGB3, SPC25, TIMM8A, POLR1B, BCAR3, NIBAN1, ARHGAP10, MYOF, MECOM, LPL, PLPP5, PDGFC, DNAAF4, CLYBL, QTRT1, ZNF77, ENTPD5, CD200R1, NCAPG, TSEN2, E2F8, TIPE3, SLC35G1, BLOC1S5, ACACA, MTHFD1, TMEM17, YIF1B, EFCAB11, RACGAP1, PNPO, GINS1, KNSTRN, NUP93, HYAL3, TREM2, NEIL3, RSL1D1, TTLL1, FBP2, CRPPA, NARF, FABP3, POP4, BOP1, NDUFAF2, RIBC1, S100P, CCDC146, MIPEP, MYBPC2, ARHGAP11A, SLC1A5, RBM28, KAT2A, TPMT, CLEC4G, FERMT2, ADAM15, SUV39H2, PPID, FASTKD2, ACOX1, CCDC106, SPR, MS4A2, MORN2, LRRC8B, CYB5A, XPNPEP1, FBP1, GPX7, SAE1, RYR1, PMP22, FKBP7, ILF3, MAT2A, LNPK, PRMT5, MRPL4, MVD, SACK1D, IMMP2L, ORC6, TUBB2A, CENPU, KIFC1, FGL2, PSPH, CDT1, CENPP, SCFD2, RRP12, TMX3, LRPPRC, HEATR3, PIK3CB, C3, SNX18, PIK3CG, SLC23A2, RRP8, CDK1, CISD3, NUP43, IMPDH2, MECR, CD244, FBXO5, DENND4C, APOM, ALAD, DBN1, YWHAG, GINS4, NASP, HYAL1, CCL24, DLGAP5, ANTXR1, ESCO2, GUK1, NSDHL, RFC4, FXYD1, PLXNA2, SLC15A1, PARP2, MCM10, CD163, TBC1D12, MCM5, MXRA7, ECE2, POLD2, YBX3, BPHL, APEH, CD84, CDCA3, SCRN3, MYBL2, ODF2L, CCNA2, TMEM218, AP1B1, SCN2B, ITGA7, PRIM2, SRD5A1, CENPE, MRPS15, CENPK, OAT, PAFAH1B3, TOP2A, DUSP23, TIE1, CDC42BPG, CENPH, ATP6V0D2, G6PC3, CIT, CROT, TRIP13, WDFY3, ACSS3, SCHIP1, TMEM177, SCG5, TCTN2, MAP4K1, EGR2, FES, BIVM, SPDL1, DHRS4, EBPL, ATP2C2, MRPL17, FLRT2, NOC4L, PARS2, TMED4, CCDC30, PCP4L1, OMG, PINX1, POLR1C, CRYL1, MFAP3L, NVL, AVEN, ANPEP, ISOC2, MCUR1, NPM3, TIMCC, ANTKMT, WDR12, CEP41, GSTM1, CHN2, CCDC80, UST, TCHP, XRCC4, ACSF2, ARRDC4, MRPL12, BLTP3B, GPC4, USP45, IFT57, PRKAR2A, SACS, WDR46, GEMIN5, OSGEP, IMP4, SPATA24, HSPBP1, CCNE2, FANCM, NFIA, DEPDC1B, KCNAB2, TDP1, SHTN1, MYO7A, TMLHE, AP2A2, BRCA2, RALGPS2, MELK, MRC1, TTC8, ALG14, SLC39A6, SCD5, RHNO1, IFRD2, BUB1B, PRC1, SLC26A2, NUDT19, IPO5, SSRP1, BOLA3, TFB1M, ABAT, KIF20A, PPIE, SCARB1, L3MBTL2, IRF4, PSAT1, PLA2G5, CNTLN, FASN, LRRC46, LSM11, ALCAM, E2F2, FTSJ3, PANK1, SEC24D, CTH, SLC25A13, LPXN, AKAP3, DTD2, SPAG5, DBT, ASRGL1, BUB1, ARHGEF39, SLC5A6, CCR1, TOMM40, SLC25A35, PTTG1, BYSL, DDX27, MMACHC, CEP55, IDS, MRPS10, GEMIN4, B3GALNT2, ABCA8, ULK4, PHYKPL, COQ7, ALDH7A1, LIPA, TGFB2, AURKB, TBCE, RSAD1, TTLL11, CCDC62, BCHE, ZNF593, SLC27A6, ASGR2, DAP, TIAM1, RAB40B, ADGRF1, DST, NIT2, CENPF, MTHFD1L, TMEM67, TTC27, FAM135A, KIF19, CCNB2, PTGFRN, SOX12, EDNRB, RRM1, ABHD1, GET1, MDH2, ARSK, TSPAN7, KNTC1, FXN, CALD1, BBS5, TUBA1C, TTK, PICALM, METTL16, CST9, CHEK2, S100A10, SGSH, ABCE1, ENKD1, CCL13, CARS2, PAQR3, DIAPH3, NLN
